Gene lists read by software from the paper's tables and supplementary files (Rummagene). Names were converted to human gene symbols, whatever the organism studied; row order is not kept.

Genes (10): CD40, EHMT2, HLA-C, HLA-DOA, HLA-DPA1, HLA-DPB1, HLA-DQB2, NOTCH4, TCF19, UBE2L3
Column: WJG-24-3347.nxml--OR
Caption: populations, and classical HLA alleles with significant effects on HBV persistence were determined (Table **2**)  Human leukocyte antigen classical alleles associated with hepatitis B virus persistence in more than one studyHLA-CHLA-DPA1*02:02HLA-DPB1*04:02*02:01HLA-DQA1HLA-DQB1*03:01*06:01HLA-DRB1

Genes (5): CFB, HLA-DPA1, HLA-DPB1, HLA-DQB2, INTS10
Column: WJG-24-3347.nxml--Nearestgene

Genes (6): HLA-C, HLA-DPA1, HLA-DPB1, HLA-DQA1, HLA-DQB1, HLA-DRB1
Column: WJG-24-3347.nxml--HLA_gene

Paper: PMC6092584
